Paper: PMC6198685
Source: Rummagene, which extracts columns of genes from supplementary tables. Genes are given as human symbols even where the study used another organism, and not in the table's order.

Column: main.nxml--Gene_Locus
Caption: each type of LQTS in East Asian countries [8,11,12,[22], [23], [24]], as shown in **Table 4**  Genotype-Specific Prevalence of Long QT syndrome in East Asian countriesYoshinaga M. et al., 2014 [20]a117 Probandsn (%)KCNQ1KCNH2SCN5AKCNE1KCNE2KCNJ2CACNA1CKCNJ5
Genes (8): KCNQ1, KCNE1, KCNJ5, CACNA1C, KCNE2, KCNH2, SCN5A, KCNJ2
